Source: Rummagene, which extracts columns of genes from supplementary tables. Genes are given as human symbols even where the study used another organism, and not in the table's order.

Genes (11): ABCC4, GPX7, GSTA4, GSTA5, MGMT, MSH2, MSH3, MSH6, RAD51, RRM1, XPC
Column: v1.xml-Table_3-Gene

Paper: PMC4334320
